Paper: PMC13579696
Source: Rummagene, which extracts columns of genes from supplementary tables. Genes are given as human symbols even where the study used another organism, and not in the table's order.

Column: mmc1.xlsx-Sheet1-CRC_IBD__shared_genes_intera
Genes (10): UBASH3B WNK4 GPR65 MNDA ANXA1 PDGFRL MYL12A TLR4 FN3KRP GABPB2

Column: mmc2.xlsx-mmc2-ID
Genes (21): MYCN PSMB10 LAMA3 AKR1B1 KYNU CRYBG1 APOL1 APOL6 HLA-G MEST APOL2 PCSK1N INPP1 SLC22A17 RASSF10 TOR4A ETV7 TRIM16 LY6E PLEC CP
